Paper: PMC7411451
Gene lists read by software from the paper's tables and supplementary files (Rummagene). Names were converted to human gene symbols, whatever the organism studied; row order is not kept.

Column: JOPH2020-8386160.nxml--Autoantibody
Caption: (NFT3), superoxide dismutase 1 (SOD1), and signal recognition particle 14 kDa protein (SRP14), see **Table 2**  Measurement of autoantibody abundancies in the study sample of the German population-based Gutenberg Health Study (2007–2012)ACO2ACTA1ALBAPOA1CRYBBDNFCA2CALRCKBCLUSDCDDPYSL2EIF4A1ENO2GAPDHGFAPGLULGNB1GPD2groEL2HARSHSPB1HSPD1IGLLLYZMAPK3MUC5BNTF3NTF4OGFRPDIA3PKCPPIAPRKCSHrhEPCRSCFD1SERPINASNCASNCGSOD1SPTA1SRP14TFTGTNNI3TOP1UCHL1USP10VEGFYWHAE
Genes (41): MAPK3 GFAP CA2 GNB1 USP10 CKB HSPD1 EIF4A1 PRKCSH NTF4 SCFD1 GLUL ALB VEGFA YWHAE GPD2 ACTA1 ENO2 PPIA MUC5B OGFR PDIA3 TNNI3 SPTA1 LYZ BDNF HSPB1 CALR DPYSL2 SNCA UCHL1 GAPDH TF APOA1 HARS1 ACO2 PRRT2 IGLL1 TG TOP1 SNCG
